Paper: PMC11007377
Source: Rummagene, which extracts columns of genes from supplementary tables. Genes are given as human symbols even where the study used another organism, and not in the table's order.

Column: AJMB-16-120.nxml-Table_1-Symbol
Genes (8): ALDOC, ANGPTL4, COXFA4L2, ENO2, LGALS1, NDRG1, PCK1, UBC
